Gene lists read by software from the paper's tables and supplementary files (Rummagene). Names were converted to human gene symbols, whatever the organism studied; row order is not kept.

Genes (14): AKNAD1 CASP7 HOXB2 HTR3A KANSL3 KCNK13 MUC17 NPC1 OTOG SCN4A STAB1 TMEM87A TREM2 ZNF333
Column: v1.xml-Table_2-Gene_Symbol

Genes (7): AARD ANXA5 ASB13 ASCC1 DTYMK ERICH3 JMJD4
Column: v1.xml-Table_3-Unnamed_0

Paper: PMC6408965
